Paper: PMC12332017
Source: Rummagene, which extracts columns of genes from supplementary tables. Genes are given as human symbols even where the study used another organism, and not in the table's order.

Column: 44319_2025_501_MOESM3_ESM.xlsx-EV1-gene
Genes (1486): SRPK1 NEB PEX5L HMGN1 CDC123 EXOSC8 AOPEP MMP2 IGFBP5 GABARAP ILF3 CBR3 MBD3 GMPR PLA2G4C IDS POLD3 SSBP2 MXI1 PCNA CHP1 EIF3K PSMD14 MND1 TPGS2 ASF1B CCNA1 HLA-DRA FXR1 FANCD2 STIL PNRC1 PPP1R14B SMC3 RBM8A ZNF331 MPV17 LSM4 NOP58 DDX39A BCL2A1 HIRIP3 KIF18B DYRK1B DDX39B EZH2 SURF1 FANCB CCPG1 MAP1A BOLA3 RILP ASAH1 CRTAP SMC1A APRT SLC25A6 SPARC ISG15 SCG2 NNMT CDKN1A GNPNAT1 TUBB WDR45 PTTG1 TPT1 TIMP1 SAE1 MARCKSL1 PCLAF DUSP23 PSAP CNTRL HNRNPUL2 PTMS TTK GPNMB CENPS SPA17 TNFRSF10B HLA-E ORAI3 SHISA2 TMEM147 TK1 CALM3 TSPAN10 FANCI CCNF TRAPPC6A BMP4 TOMM7 GADD45A STAT2 ANTXR1 DSN1 ASPM GALNT6 LMNB2 CADPS CCNH MPG ENO1 CCT2 PHF5A JSRP1 NUF2 ZNF428 RFC3 QSER1 PRC1 KRT8 H2AX TMEM47 ILK NCEH1 NFKBIZ TIPARP DAG1 MAGED2 FN1 MYH9 MCM4 RNASET2 TPGS1 VBP1 RPL38 IER3 PARPBP MAFG NCAPD3 ROCK2 PGAM1 CDKN2A DUSP1 SNRPN PAK4 HPRT1 MT2A MOSPD1 SAT2 MCUB TFPI2 JUND CALU CIRBP FHL3 MXD4 NME3 PLCE1 TMEM108 CBX6 PGP MCM3 SACS ARF6 SRSF7 CYB5R1 EHD4 NEU1 TM4SF1 UQCC3 CFL1 CYSTM1 TCF19 H1-2 HMGB1 CCDC88A TUBA1C DYNC2I2 MMP11 ACOT9 GEM MYCBP BTG2 EMB OST4 SGO1 BBX PAXX TCEA1 RHOA UBE2S ITGB3BP ITGA7 PRR11 CCNE2 KNSTRN USP13 PCDH7 CASP3 MMP24OS IGFBP4 PCMTD1 HMGN5 TMEM59 TPM3 LAPTM4A NUSAP1 PLD3 HLA-DMB SUZ12 MT-ND4L FZD8 SERPINE2 TEX30 PMAIP1 YPEL5 TIMP2 GSPT1 WDR62 TXNIP CTXN1 CCNB2 COL6A1 RPL5 RANBP2 BCL2L11 NUDT15 PIGP FDXR G3BP1 JMY RAD21 KLHL24 H2AC6 DDX3Y DIAPH3 C9orf40 ITGB1BP1 CEP78 CTSC PSME2 RPL36 S100A2 RPS6KA5 LRP1 RBM25 DNAJB9 EZR SLC25A5 PSMD2 SCAND1 FAM24B KIF11 HERPUD1 NUDT1 CEP15 HSPB2 CENPM OIP5 AURKB IFI27L2 PRIM2 CPEB4 ARPC2 SCN5A YEATS4 TNFSF4 CPEB2 CHD2 KPNB1 EIF4G1 SKA3 H2AZ1 SYF2 CCHCR1 JUN RGS2 PPFIBP1 CDK1 A1BG CENPA VANGL1 KLHL41 ISCU POLR3GL HNRNPH3 UGCG NPC2 ARPC5 CENPQ ECT2 CFH KIF23 SNRPC PJA2 VCAN ADRM1 NECTIN2 CTSB H3C4 CHRNA1 CCNL1 KIF4A CPE PNN TRNP1 SRRT CENPE SNRPD1 CAVIN1 JMJD1C DNAJB4 TMSB15A GAS1 LSM7 ZEB1 MCM5 CTNNB1 FRMD4A CTHRC1 RPL36A SUPT16H ARPC1A KIF13B PON2 COX8A KHDRBS1 ZWILCH RAN CHAC2 IFI6 TM2D1 KLHDC8B LBR SLC38A6 THOC3 LETMD1 SMTN SVIP ID3 GYPC TMPO DNASE2 EIF3E ATP6V0B PRIM1 PAPPA HMGN2 GPSM2 SSRP1 LYPLA1 CKAP2L PRSS23 ITGA10 TOMM20 CSRP3 HNRNPC SRP14 ANP32E YWHAE NASP RETREG1 COX7A2L KIF14 GAS6 TPBG C11orf24 SARAF SSC5D TPRKB NSMCE3 PCMT1 SYT14 KDELR1 SPDL1 AKT1 PAQR8 NCAPG LIG1 KCNS3 CCDC85B BIRC5 SYNCRIP LRRN4CL EEF1A1 ANTXR2 KRT19 ABHD14A RHBDF1 CMTM8 BLOC1S2 PPP1CA CITED2 B2M SLC26A2 RPS25 BUB1B DESI2 SCO2 SLC16A4 FANCG E2F8 TMEM158 FTL HNRNPU COX20 RNASEK ADGRE5 SPC24 PRKRA NDUFB5 ACTN1 HINT1 SIX1 H3-3B CREM MFSD12 RPL39L HSPA1A ILF2 C19orf33 ADAMTS1 UAP1 FBXL15 DIAPH1 PHPT1 RPS10 POLA2 SASS6 GBF1 ANAPC11 HTRA1 BTG1 TBXA2R DRAP1 TTC3 SPINK2 FLNA RAB9A HNRNPA0 ARL6IP1 RGS4 SLC25A4 PKIG H2AC11 SYNGR1 P4HA2 CDC25C RHOC POU2F2 RRM2 MYL1 TEDC1 DCBLD2 RRM2B SSBP4 CMBL DBF4 RNASEH2B COMMD6 TMED4 NRGN CCNA2 SQSTM1 RAB29 SBDS AKR1C3 CHEK1 HNRNPR PSMC3 TMEM205 LGALS3BP FNBP1L BNIP3L GSTK1 XRCC5 CELF2 RIF1 PYCARD XRCC6 ANXA11 NDRG1 PGPEP1 ACYP1 PIH1D1 PRRX1 MAF DEK EXOSC3 PDLIM3 MCL1 NFE2L1 PPL NCAPD2 SKA2 PARP2 EIF4B SNRPF MT-ND1 EIF1AX CEP55 CENPN CDC25B SOD3 PPARGC1A TMEM219 GUSB N4BP2L2 RHNO1 LEPROT RPAIN PEBP1 FAM20C LRMDA ANLN RUVBL2 BBLN CHAF1A CCND3 EIF4EBP3 DKC1 ID4 EIF4A3 AP1S2 NUDT21 NOP53 VAMP2 ELOVL3 ITGA3 KLC1 RPL37A ALKBH7 SELENOM SGO2 SLK MRPL34 UBC RAB8A TERF2IP ID1 E2F1 IER5L MME UNG SRPX2 PFN2 VPS41 DDR1 KIF20B RHOQ LRRC75A DONSON NEXN CEP57 TSC22D3 SFPQ EIF5A FHIT LUM CALCOCO1 PAK1 ODF2 EIF5 PHLDB2 ARHGDIA SF3B2 RPL34 G0S2 SNX5 CD74 ZNF281 HLA-DMA CACYBP PARP1 GLI4 HLA-DRB5 USP1 GMPS RAD51AP1 GLRX TFPT NACA HLA-DPB1 C1QTNF2 MZT2B TFAP2A RHOD STEAP1 NCAPG2 ITGB4 EPB41L2 SSNA1 AHNAK UBALD2 HCFC1R1 MEGF9 CAVIN2 PLEKHJ1 CMTM7 LYAR CDT1 PLS3 ANAPC7 SACK1D PITPNC1 COX7C ARPC5L ZFP36L2 SMIM14 FOSL2 RPS28 RAB27B KIF15 SPRY4 MRPL16 DLGAP5 MRAS TPX2 MAP1B TOMM5 NGFR UBE2H KLF4 CNPY2 PTPA PSRC1 ENSA MIMS2 RHOBTB3 LRRFIP2 PLP2 BRCA2 RRM1 NBDY AFF4 PA2G4 GADD45B HNRNPK RPL23 GLMP SFRP1 CDKN2C FOXN3 AHR TSC22D1 NUDC ANGPTL2 ARHGAP29 PPIF LSM6 CEBPB NRN1 FIS1 TGFB1 ECM1 COMMD4 CSRP2 MIS18A FLOT1 HSP90AA1 CYRIB PEG10 CYCS CTSA ATAD5 MFAP2 WBP2 TGIF1 FAM111A GPX4 TMEM134 ENY2 METRN CTSF CDKN1C CDCA3 TPM4 CLU MAGOHB EBNA1BP2 RMI2 KDM5B DAAM2 CCDC107 NAP1L4 HOPX ECH1 DAZAP1 C8orf88 SIVA1 ENPP1 CNIH4 ARHGDIB FGF1 ISG20 FOSL1 REEP4 SEPTIN10 CD63 IFI16 TRAIP PGM2L1 SDSL SH3BGRL LAMA5 NCAPH BRCA1 TMEM150A ARID5B SMIM3 HDAC5 TUBA1B SSR3 HMG20B RRAGB MASTL SMIM29 OSR2 ATRAID TRIP13 HDAC2 HES6 CKB SIGIRR SNRPA MTHFD1 KIF18A FBL MNS1 DMPK LYST SUPT4H1 PRRG4 CCDC18 PLAUR PURB RBM14 IQGAP3 UHRF1 DHFR DUSP4 DR1 GCC2 LSM5 TNFRSF12A IFT43 CPQ JPT1 TDP1 UBL3 SUN2 ENO3 ITM2B NT5E PPIH SCRN2 CTNNAL1 ST3GAL5 BBC3 GLIPR1 BTG3 PHYH HMGB3 ANKRD10 IFRD1 EIF4EBP1 DPP7 VRK1 STMN1 CD82 PPIC PAQR4 LMNB1 CREBRF ATP1A1 GINS2 ZNF511 TCP1 TUBB6 WDR1 EMD IFITM3 TWIST1 RFC4 TSC22D4 SKA1 UBE2T CCNB1 BEX4 STXBP3 PLAAT3 ARLN TGFBI STN1 INCENP MAPKAP1 MYLK TPI1 DKK1 GNPDA1 EEF1AKMT2 MCM6 ARL6IP5 RAMP1 RFC2 MPHOSPH8 STIP1 SDC1 ETFRF1 LAMTOR4 ZNF106 AKAP13 UBE2A ABHD2 GNG7 CST3 SQOR CHGB ANKRD28 ZNF22 MLPH CDKN2D IFITM1 ANPEP SAP30 EIF4A2 DDIT3 SLC3A2 HNRNPF CDC25A HMOX1 VPS29 RNPS1 CRBN PDK4 SIRT2 AXL NOP56 ASF1A RENBP SLC1A3 CRIP1 HYLS1 MSN CENPI MYEOV BCL7C ZMAT3 CEP170 MAD1L1 NCS1 TSPAN14 HLA-DQA1 FAM89B CDK6 TFDP1 DEPDC1B ACAT2 TSPYL1 PSMA4 RRAS TYMS DTYMK TCEAL1 CENPO MTHFD2 SMC4 HAUS6 RGMB SEPHS1 SH3GL1 H1-10 BNC1 POLD4 PDAP1 SLC27A1 VEGFB ADM HIGD2A S100A16 TTF2 SNRNP40 NDC80 RPS4Y1 EFHD2 TALDO1 HOOK2 PLGRKT EMC10 LRR1 KLF9 CAMLG TROAP ECHDC2 FKBP1A FST MGST1 SVIL TBC1D23 KPNA2 SGCA RASSF4 NME5 CLEC11A HMGB2 GOLIM4 CTSK GBP2 CHMP5 MCMBP STING1 MXD3 EGR1 LGMN MYOD1 H2AZ2 CXXC5 PBX3 NMB CDK2AP2 CLSPN BHLHE40 RPS27 CDCA7 SUMO3 NUDCD2 ARRDC3 ALYREF CRYAB HELLS HP1BP3 NFKBIA KIF22 RPP30 AP1M1 HNRNPD TAGLN2 CHMP1B NUP37 TCOF1 TOPBP1 VPS51 REL CKLF DYNLRB1 DUSP14 CAP2 SPON2 VAT1 MELK C11orf96 C18orf32 TSPAN5 PPM1G ATP2B4 IGFBP3 TMEM106C RECQL DNAJC9 RPL3 LDHA SAC3D1 RAD1 BANF1 BEX2 HJURP MYBL1 APOBEC3B CALM1 ABCA1 IFI27 HNRNPAB YBX3 HOXB6 RALY RAB3B NUCLEOLIN OLFML2A TRA2B GLUL CEP97 HSPA2 PBXIP1 COQ2 MEF2C SATB1 SLC20A1 ACTN4 CDC20 COL11A1 TUBB4B HLA-DQB1 NUP50 FAM162A KIF5B UQCC2 CHCHD6 RACGAP1 MCM7 NEK2 MT-ND6 FABP3 UBE2N ATAD2 MRPL51 ING2 HNRNPA2B1 S100A1 EHD1 TEX264 H4C3 CMC2 TAGLN TMEM163 CRELD1 NRM CHMP2B LAMB2 RAC2 IRAK1 PDXK EWSR1 LSM3 SSR4 ATP6V0E1 NUPR1 VPS28 HAGH EID1 CAV1 RTKN2 WDHD1 SAPCD2 KIAA0586 BAZ1B TCF12 PGF SAT1 C1QL1 PKMYT1 GMNN CDC45 PIMREG CDH15 WLS CSE1L NAT14 CSTB GRN NRIP3 PPP1R14A PLK2 GLRX5 AHNAK2 MYBL2 FEN1 HLA-DPA1 SPAG5 NMU EMC9 MAD2L1 PNP GAS2L3 GTF2A2 RAD51 KCNN4 VASP ACTB HBP1 CBX5 UBR7 RBMX CMSS1 AKAP19 NUCB2 TMEM237 JARID2 GABARAPL1 DLC1 DAAM1 COPS3 HAUS8 ITGB5 MZT1 ZNF524 SNRPA1 KIFAP3 SLC6A8 BUB1 ACTC1 ADK TCERG1 KIF2C RANGAP1 AURKA SRSF2 GZF1 TTN BZW1 RPA3 MAP1LC3A IFT25 EIF3G RANBP1 CAVIN3 PLTP YIPF6 MKI67 NFE2L2 LPXN FAM111B POP7 CLIC1 RPL31 MT1X TUBG1 H1-1 RPL27 HAT1 AZIN2 C1orf122 MAGOH SHCBP1 CKS2 SMC2 FUS H2AC12 TMEM106B PHGDH ACTL6A BARD1 GXYLT2 MDM2 IKBIP ZBED3 BCL2L12 SLC67A1 HNRNPL H1-5 TNFRSF21 RNF7 NUCKS1 NSMCE4A IDI1 NAGLU SKIL SLC25A23 GABARAPL2 ANAPC16 MLEC TOB1 CDCP1 TYMP FUBP1 CBX3 TOP2A CARHSP1 MMP14 ATP6V1F GSN ARHGAP11A CHMP2A ANXA7 ZSCAN18 TMEM97 FUCA1 CERT1 SERINC2 QPRT PLCG2 CDKN2B SLC2A3 HADH FAABTP MED30 ADTRP DAB2 SLC35F5 ITGAE DUSP6 RHOB SUGCT PRKAG2 SLC29A1 TRIP6 CA12 SNRPB KNL1 CXCL3 XBP1 BLM C12orf75 EAPP MT1E BORCS7 SERPINI1 RASSF8 MT-ND3 AR ERCC6L ZWINT SMURF2 TXNDC12 YES1 FTH1 COL18A1 CNIH3 THOP1 CCDC34 PSIP1 TRIM59 S100A10 SERPINE1 KIF20A HLA-DRB1 KMT5A CCDC106 MSRB2 CENPW BCL2L1 COL6A2 C16orf95 GGH GANAB RCCD1 MAFF BUB3 MAZ WDR76 LRRC59 FDPS SKP1 CEBPD ECI2 ZNF622 PAFAH1B3 SOX9 NUP107 SRP9 DYRK3 LSM2 SSPN CBX1 PFDN5 ANP32B POPDC3 SNED1 UBE2I TCEAL4 MIS18BP1 NUDT5 NAMPT KHSRP SDC2 CDCA2 IFITM2 NFIL3 RABAC1 ATP6V1E1 PLAAT4 PSMD9 EXO1 RTN2 FAM174A HSP90B1 CAPG CDC5L JUNB RASA1 HDGF IDH2 TIMM10 CTSD RFC5 NTNG1 GALNT7 SIL1 MARCKS ZFAND5 FBXO32 IGF2R CD46 GRINA TJP1 DEPDC1 EBP DHCR24 LDLRAD3 ANP32A HSPD1 UBE2C PFN1 CKS1B CENPL NT5DC2 MBD2 TPR PTGES3 POC1A TIPE1 COX6B1 H2AC20 HAO1 TRIM28 ZBTB20 CEMIP FNDC3A COXFA4L3 EBF2 SNRPE COMT LAMTOR5 RRAD MGP TSPAN6 FBXO5 HMGN3 VEGFA BEX1 EEF2 CIP2A CCT5 CHPF NCAPH2 MAP1LC3B HNRNPM CHCHD10 HNRNPUL1 SNX7 PLEKHO1 HES1 SMS TPP1 DBI SMPDL3A SCLT1 GNG4 SOX4 CENPF NUDT14 F2R CIT TAF9 QPCT SPC25 EEIG2 CENPK SCN1B PRKDC CFAP68 COL1A1 GPM6B HNRNPA3 ITPR3 TMSB4X HLA-B NR4A2 PHF19 HMMR MAD2L2 ERH CENPU TP53I3 AVPI1 SLBP NINJ1 SCD HSPA14 ACTG1 YPEL3 SERPINF1 RHEB ACTG2 FAM177A1 NR4A3 NFYB FGF5 SYNE2 STAT3 SCX SPRY1 RAB13 NANS PROS1 CDCA8 ANXA4 ESCO2 COTL1 PCDH9 GUK1 MEGF10 H2AC16 ABHD14B TBL1XR1 DUT PHLDA3 PXMP2 MRPL11 YWHAH TCEAL9 KCTD12 DDIT4 EIF2S1 BAALC PSMC3IP ZNF32 GINS4 BRI3 MLF1 NSD2 CENPX HAS2 PPP1R35 LRRCC1 PLEKHA1 UBE2B CDCA5 H1-4 IGBP1 CENPH HACD3 DDX3X ALCAM TMX4 TIMP3 STAC3 RPS12 LSM8 DTL PABIR2 HSD17B14 ELL2 DMBT1 NOLC1 FCGRT CDCA4 TMA7 DUSP10 SNRPG ZFP36 CEP20 DNMT1 PRDX2 PLK1 BGLAP LGALS3 POLE3 TACC3 STC1 MOK FH COX4I1 PTBP1 DNAJC4 CKAP5 PSMA7 P4HTM S100A4 MCM10 ZNF367 ATP10D FARP1 PBK ARMCX3 NPDC1 ARMCX1 LGALS1 GTSE1 CDKN3 H3C2 VGLL4 CDK2 NET1 CDC6 KIFC1 DBP TOMM40 FOXM1 TXLNB DKK3 OCEL1 CTSH ORC6 SRSF3 CKAP2 ATP6V1G1 HMGA2 RPS4X MFGE8 SERINC1 C2 GTF2B FANCA

Column: 44319_2025_501_MOESM4_ESM.xlsx-EV2-Unnamed_0
Genes (858): ARIH1 NOP53 PJA2 INHBA SSH1 NAMPT SGCA TPM1 CALM1 SPTBN1 KLF3 HSPA1A WBP2 SRGN RB1CC1 MYOD1 CDKN1A NFKBIZ KIFAP3 SVIL BACH1 C1orf122 CYB5R1 ZFPM1 BAALC IFT81 USP9X EAPP LMBR1 DNASE2 CD63 SCN1B METTL23 RASSF8 PLD3 GZF1 TRIM55 MPV17 TRIM38 ZNF580 HSD11B1L CMBL PDE4D MAPK6 PLK3 SDSL MCL1 MEGF10 GPX4 TIPE3 PLEKHA2 PEBP1 UBL3 PLAAT4 KLHDC2 IL6 GADD45A PTPRG ATP6V1F GALNT7 TGFBR1 JMJD1C TIMP1 RABAC1 HTRA1 FBXW7 RNF19A UBE2H XPC RETREG1 ATP10D RANBP2 CCPG1 CYBRD1 COL11A1 GNPDA1 ZNF331 IDI1 LRMDA CSRP3 RRM2B TMEM205 ARMCX3 ZFAND5 SERINC3 SLC26A2 TSNAX IER3 PALLD BHLHE40 ANTXR1 WEE1 RRAS TLE1 CIRBP KLF9 TP53I3 KIAA0232 SYNM NR4A1 RPL3 PIGP OLFML2A ABHD14B BLOC1S6 PBXIP1 ARL5B MPG GTF2B GAS1 PPFIBP1 SECISBP2L SRSF5 CREBRF TIGAR SCX RPAIN SNED1 PRRX1 IFIT1 P4HA2 FBXL15 PHYH OPTN RORA ZNF503 C11orf96 VAMP2 MCC FAM180A FDXR CYRIB TNFSF4 FMNL2 IFI6 CSRNP1 TMEM219 MAP1LC3B CRYAB TMEM59 FMN1 VCL UBE2B RRAD TFPT LIMS1 RNF7 DNAJB4 SRSF8 LGALS3 DYNC2LI1 CALCOCO1 HSD17B14 DNAJA4 PICALM CHRNA1 ARHGEF40 RDH5 RNF139 ZMYM2 OCEL1 DAAM1 RGS21 DUSP14 SUGCT PDXK GXYLT2 BAG3 SAT1 ETS2 POPDC3 BAZ2B F2R DHX36 DAGLA SEPHS2 M6PR PYCARD DAG1 TMEM147 BIN1 ACBD6 SMIM14 MIA3 ZMAT3 CAMLG ENDOD1 SERPINI1 TSPAN31 EIF4G3 TUBA4A MXI1 PRXL2A NUDT4 KCTD20 PMAIP1 MAFK PIP4P2 AEBP1 HES4 MFSD12 SELENOM CTSD SNRNP35 NES ENO3 ZBTB20 C2 NME3 CCND3 PTPRE PMEPA1 MEF2D NR4A2 RBMS1 AOPEP CTSA RIOK3 BEX1 TMBIM4 ITM2B TMSB4X H2AC6 SLC29A1 KLF10 ENAH AVPI1 ECH1 ZC2HC1A CTSH MED13L VPS13C VPS37B MMP24OS SCG2 CPEB4 USP36 SNCA IFT43 SLK PLCE1 GABARAPL2 JSRP1 MFGE8 BEX4 QPCT PON2 HS2ST1 SLC25A41 SNAI2 IFI16 YBX3 FAM174A TNFAIP3 MAP1LC3A P2RX6 HGSNAT ATXN7 ZNF33A LGALS3BP SH3BGRL CTSL ITGA7 CSNK1A1 VEGFA SMIM3 GADD45B NSMCE3 MLLT11 PHLDA1 TMEM150A ZFP36L2 AZIN2 TENT5A PHLDB2 LRRN4CL RPL5 DDX5 DUSP4 PFDN5 SSC5D VPS28 HMOX1 SAT2 RAPH1 TGFBI DDX17 TMX4 TRPS1 XPA BCL3 KDELR1 ZNF622 MPEG1 TCF12 RNMT KDM6B DYRK1B GOLGB1 IFITM10 LACTB SOX9 LYPLAL1 RAB27B MPHOSPH8 KCNS3 PGPEP1 FERMT2 NINJ1 TRAPPC5 CRBN SLC6A8 AFF4 AREG MRLN GRINA TM2D1 N4BP2L2 ST3GAL5 IGFBP5 JOSD1 PDLIM2 STAT3 POLD4 RAMP1 SCN5A RHOBTB3 RNASEK ID2 SETX ZBTB4 FOXC1 TWIST1 CDKN1C HSPA1B EIF3E CD46 GOLIM4 CMTM8 MYOF PIK3R1 VGLL4 HSPB2 TMEM47 KLHL9 SARAF GPM6B CTNNB1 LIMA1 CUL4B RAB9A IGBP1 STN1 NDUFS4 MMP2 PCNX4 ARMCX1 BEX2 FTH1 MIDN SBDS ARRDC3 IER5L TRAPPC2B TFAP2A CITED2 HIF1A BNC2 PGF PLEKHA1 SPRY1 TERF2IP ERBIN DPP7 ELOVL3 STAT2 ETV1 LY96 ID1 GBF1 SOD2 LAMB2 MXD4 FAM178B KIF13B SLC2A3 TAX1BP1 JARID2 CCDC107 ACBD3 BBLN TMCC3 CSNK1E IFI27 TGOLN2 BLVRB SPOCK1 NMB ZBED3 DDX3X RHOD SNX6 ABHD2 PTGER4 GNG7 CDH15 ISCU PPP1R3B NNMT CTHRC1 METRNL WIPI1 PRR7 TRIP6 MIMS2 DUSP10 NPC1 DEDD2 AKT3 JMY TMEM108 SGCD SLC19A2 CCN2 CSDE1 WWTR1 FBXO32 SLC38A6 ATG101 UGCG SPATA2L PCYOX1 TENM3 ISG15 FAM177A1 ZSWIM6 CALD1 SEL1L SRPX2 ITGA10 PLK2 CEBPB GUK1 DHRS3 SYF2 REL NFIL3 SCO2 NRP2 CBARP MAD1L1 IRF2BP2 POLR3GL SCAND1 BORCS7 B3GNT5 FRMD4A PLCL1 GYPC ANKRD12 BNIP3L SERPINF1 ATP2A2 ETFRF1 FCGRT MRPL34 MT-CO3 TIPARP MEGF9 MT-ND2 ZFP36 CHPF RLIM TPT1 AP1S2 RAB29 ZNF281 GPNMB PPIC NAT14 TUBB2B PURB FHIT AKIRIN1 DNAJB1 ECHDC2 FXR1 MOSPD1 RNF115 TSPAN5 SOX4 SLC27A1 CHD9 HSPB1 SHC1 COX7A2L RASSF4 MMP11 SPHK1 CHMP1B PRDX2 NUPR1 FST FGF1 CERT1 SPP1 PPP1R2 BTG2 CPQ CXXC5 SH2B3 BCAS2 GTF2I HIGD2A INSIG1 ISG20 MTSS1 TMED7 ASAH1 FAM162A ANAPC16 BTG1 ARLN MGP NPDC1 LYST PCDH7 CHSY1 PFN2 LRP1 KLHL24 PLEKHF1 ATRX S100A11 CHD2 GCC2 TNRC6B CTSK CREM LDLRAD3 GLRX NDUFB5 SLC25A6 ALKBH7 TMEM134 NEXN YIPF6 CTSF TGM2 TXLNB LAPTM4A PLA2G4C PNRC1 MKNK2 CCL28 CFH RGS2 CLCN3 YPEL3 ZNF524 ELL2 KIF3A NFE2L1 NFKBIL1 SYNGR1 SPARC ID3 H1-0 HSPH1 CD2BP2 MAFF SDE2 KLF4 PER1 SPINK2 FUCA1 LTBP3 BCL7A BCL2L11 TSC22D1 SLC1A3 CLASP2 CSNK1D COLGALT2 PDLIM3 COQ10B ARHGAP12 PHPT1 PPARGC1A CAVIN4 TRIM22 TMEM263 NRIP1 MEF2C CPEB2 SMAD7 BBX ANKRD10 PLIN2 NR2F1 SEC31A DRC4 TTC3 CCSER2 TGFB1 B4GALT1 EEF1A1 P4HTM ANKRD37 GOLM2 SLC38A1 CBX4 PROS1 PUM1 SSPN AKAP12 SMPDL3A SCRN2 EIF4B SIX1 NCS1 ID4 NFE2L2 RNASET2 NRN1 ABHD14A RAB13 DDR2 PIM3 TPP1 SYAP1 CHMP2A DBP KCTD12 METRN CHCHD10 FABP3 DAAM2 PLEKHO1 DAZAP2 B3GAT3 ANXA11 ELAVL2 TYMP PKIG PCMTD1 NBDY SLC25A4 WDR45 CYSTM1 GABARAP BMPR2 CCDC85B RGS16 MTPN ARID5B DUSP23 RHOV RTN2 GRN CAMK2D RGS14 TCEAL9 NUDT14 HLA-A CCNL1 FN3K FNBP1L ASAP1 PGM2L1 IFITM3 UBXN6 KLC1 COPRS TRAPPC6A RSRP1 LAMTOR4 LPCAT2 TBXA2R STAC3 TOB1 BLOC1S4 CEBPD SKIL MAP1A COMT IDS SRP14 SQSTM1 FN1 EID1 HSPA6 G3BP2 MAT2A GLI4 TIMP3 VEGFB MAP4K4 BDNF ORAI2 BGLAP NFKBIA CTSB FNDC3A FOXC2 ATP6V0B CES2 EPAS1 GEM OSR2 BCL2L1 COL18A1 SPRY4 NQO1 NEU1 TCEAL4 CHMP5 NXT1 RO60 AKAP13 DAB2 SEC14L1 RRAGB MGST1 TMEM106B JUNB DNAJA1 CNN2 KANK1 ZFAND2A CDKN2B HBP1 CELF2 ZKSCAN1 MSI2 UBXN1 DCAF5 PCDH9 LAMTOR5 DKK3 COXFA4L3 CHCHD6 NPC2 MRAS KLHL41 HOOK2 TGFBR2 DUSP5 CCNH YTHDC1 CEMIP DNAJB9 STAM NCBP2AS2 CLU ZNF106 XIAP NACA PLCG2 SURF1 GABARAPL1 DDX3Y SERPINE2 RWDD3 VPS41 MAGED2 GMPR CRTAP SNRPN C18orf32 TMED4 PLAAT3 GOLGA4 KDM5B FOSL2 TPGS1 PLPP3 SERTAD3 NAGLU KMT2E OXSR1 GSN RPL13 SOD3 NEB JUND CHMP2B TIMP2 TGIF1 DMPK MYL1 TMF1 MT-ND1 SLC25A23 LUM AIG1 QPRT MAF MDM2 CST3 CADPS AHR CD9 TCEA2 EIF4A2 FNDC3B IFRD1 RPS4Y1 NME5 CCN1 ZFP36L1 NR4A3 TSC22D3 MARCKSL1 CHGB RHOQ SLC16A4 PDP1 GRIPAP1 RHOB CFAP68 TCEAL1 BLOC1S2 ATP6V1G1 PRKG1 FTL PHLDA3 RGS3 SMIM31 PSAP METTL9 MFAP2 EIF4EBP3 ABCA1 BRI3 HOPX DYRK3 UBC S100A1 SPON2 YPEL5 SYT14 RNF145 LEPROT TOMM20 ATP6V0E1 CAP2 ANKRD28 ITPRIP TNFRSF10B ARHGAP24 ARL6IP5 TBX2 ARHGAP5 ANXA4 IGFBP6 CPE CDON
